Paper: PMC8501606
Source: Rummagene, which extracts columns of genes from supplementary tables. Genes are given as human symbols even where the study used another organism, and not in the table's order.

Column: 13148_2021_Article_1175.nxml--CHD_outcome_or_phenotype
Caption: identified 66 DNA methylation signals of iCHD after genome-wide correction for multiple testing (Table **1**)  Results from epigenome-wide association studies of incident CHD in blood (iCHD cases > 100)Incident MIReplication: MALDI-TOF mass spectrometry methylation assayIncident MI, angina, revascularisation, stroke and coronary deathReplication: EuropeanSLC1A5TNRC6CIncident unstable angina, MI, coronary revascularization, coronary deathTGFBR1BNC2PTPN5PSME4TSSC1GTF2IPTBP1ITGB2KANK2FUT1ADAMTS2TRAPPC9MLPHCASRAGAUBR4MAD1L1ESDPTPRN2IGF1RFGGYDLX2ZFATZNHIT6OTX2-AS1RCHY1; THAP6SLCO3A1ZNF541ZNF518BCYFIP1IRF9ZNF254MPPED1TNXBMIR182CDH23HPCAL1THBS1MNX1-AS1LOC339529PRRG4MIR138-1MIR5095GUCA1BANO1LINC01312RCAN3SFTA3STAMBPL1; ACTA2BHLHE40Incident fatal and nonfatal CHD include MI and coronary deathsRBSNCOL11A2NEUROG2VPS8CALHM1MGAT4DASIC1FRMD5PRMT8
Genes (51): ADAMTS2, AGA, ANO1, ASIC1, BHLHE40, BNC2, CALHM1, CASR, CDH23, COL11A2, CYFIP1, DLX2, EIPR1, ESD, FGGY, FRMD5, FUT1, GTF2I, GUCA1B, HPCAL1, IGF1R, IRF9, ITGB2, KANK2, MAD1L1, MGAT4D, MLPH, MPPED1, NEUROG2, PRMT8, PRRG4, PSME4, PTBP1, PTPN5, PTPRN2, RBSN, RCAN3, SLC1A5, SLCO3A1, TGFBR1, THBS1, TNRC6C, TNXB, TRAPPC9, UBR4, VPS8, ZFAT, ZNF254, ZNF518B, ZNF541, ZNHIT6
